Paper: PMC9221070
Gene lists read by software from the paper's tables and supplementary files (Rummagene). Names were converted to human gene symbols, whatever the organism studied; row order is not kept.

Column: biomolecules-12-00850.nxml--Chemokines_Produced_by_CSCs
Genes (18): POSTN CSF1 CXCL14 VEGFA LOX HGF GDF15 CCL5 CX3CL1 CCL2 CXCL12 FGL2 MIF OLFML3 CCL3 CCL8 CXCL5 IL10
